Paper: PMC5729532
Source: Rummagene, which extracts columns of genes from supplementary tables. Genes are given as human symbols even where the study used another organism, and not in the table's order.

Column: cdd2017172a.nxml--Unnamed_1
Caption: Interestingly, some of the DREAM targets are genes of the Fanconi anemia complementation groups (**Table 2**)  DREAM targets among Fanconi anemia, dyskeratosis congenita, and related DNA repair and telomere maintenance genesComplementationGroup or DCFANCSFANCD1FANCJDyskeratosis Congen.FANCQFANCAFANCBFANCCFANCD2FANCEFANCFFANCGFANCIFANCLFANCMFANCNFANCRFANCOFANCPFANCT
Genes (181): ACD ANLN ARHGAP11A ARHGAP11B ARHGEF39 ARL13B ARL6IP1 ASF1B ASPM ATAD2 AURKA AURKB BLM BRCA1 BRCA2 BUB1 BUB3 CACYBP CCDC150 CCDC18 CCDC34 CDC25A CDC25B CDC25C CDC6 CDC7 CDCA2 CDK2 CDT1 CENPA CENPC CENPE CENPO CENPW CEP152 CEP55 CHAF1A CHEK1 CHEK2 CIP2A CKAP5 CKS2 CTDSPL2 DARS2 DCAF16 DCK DCP2 DDX10 DEK DEPDC1 DEPDC1B DHFR DNMT3B E2F1 ECT2 ESCO2 EXO1 EXOSC8 EXOSC9 EZH2 FANCA FANCB FANCC FANCD2 FANCE FANCG FANCI FANCL FANCM FBXO5 FEN1 FOXM1 FZR1 G2E3 GAS2L3 GPSM2 GTSE1 H2AC17 H2AC20 H2AC21 H2BC14 H2BC9 H3C3 H3C4 H4C3 HAUS6 HJURP HNRNPA0 IFT80 INCENP ING1 KIF14 KIF15 KIF18A KIF24 KIFC1 KPNA2 KPNB1 LIN54 LIN9 LSM5 MASTL MCM2 MCM4 MCM8 MDC1 MELK METTL4 MIS18A MIS18BP1 MND1 MSH2 MSH6 NASP NCAPD2 NCAPD3 NCAPG NCAPG2 NCAPH NDC80 NEIL3 NEK2 NET1 NOP58 NUP107 NUP205 NUP85 OIP5 ORC1 PARPBP PHF19 PIF1 PIMREG PLK1 PLK4 POC5 POLA1 POLD1 POLD3 POLE POLQ POP7 PPIH PRC1 PRIM1 PRIM2 PRR11 RACGAP1 RAD18 RAD21 RAD54L RANGAP1 RECQL4 REEP4 RHNO1 RIF1 RNASEH2A RNF26 RPA2 RTKN2 SACK1D SCLT1 SHCBP1 SKA1 SKP2 SLC25A40 SMC2 SMC4 SMCHD1 SP4 SPAG5 SPC25 STIL SUZ12 TK1 TOP2A TPX2 UACA UBE2S WEE1 ZNF367

Column: cdd2017172a.nxml--Unnamed_4
Genes (225): ACD ANLN ANP32E ARHGAP11A ARHGAP11B ARHGEF39 ARL13B ARL6IP1 ASF1B ATAD2 AURKA AURKB BIRC5 BLM BORA BUB1 BUB3 CACYBP CBX3 CCDC150 CCDC18 CCDC34 CCNB1 CCNB2 CDC25A CDC25B CDC25C CDC6 CDC7 CDCA2 CDK2 CDKN2D CDKN3 CDT1 CENPA CENPC CENPE CENPM CENPO CENPW CEP152 CEP55 CHAF1A CHEK1 CHEK2 CKAP2 CKAP2L CKAP5 CKS2 CMSS1 CSE1L CTDSPL2 DARS2 DCAF16 DCK DCLRE1B DCP2 DDX10 DEK DEPDC1 DHFR DNMT3B E2F1 ECT2 ERCC6L ESCO2 ESPL1 EXO1 EXOSC8 EXOSC9 EZH2 FANCA FANCB FANCC FANCD2 FANCE FANCG FANCI FANCL FANCM FBXO5 FOXM1 FZR1 G2E3 GAS2L3 GINS1 GINS2 GPSM2 GTSE1 H2AC17 H2AC20 H2AC21 H2AC8 H2AX H2AZ1 H2BC14 H2BC9 H3C3 H3C4 H4C3 HASPIN HAUS6 HAUS8 HJURP HMGB2 HNRNPA0 HNRNPA2B1 IFT80 INCENP ING1 KIF14 KIF15 KIF18A KIF24 KIF2C KIF4A KIFC1 KNSTRN KPNA2 KPNB1 LIN54 LIN9 LMNB1 LSM5 MASTL MCM2 MCM3 MCM4 MCM5 MCM6 MCM7 MCM8 MDC1 MELK METTL4 MIS18A MIS18BP1 MKI67 MND1 MSH6 MTF2 MXD3 MYBL2 MZT1 NASP NCAPD2 NCAPD3 NCAPG NCAPG2 NCAPH NDC80 NEIL3 NEK2 NET1 NOP58 NUCKS1 NUF2 NUP107 NUP205 NUP35 NUP85 NUSAP1 OIP5 ORC1 PARPBP PCNT PHF19 PIF1 PIMREG PLK1 POC5 POLA1 POLD1 POLD3 POLE POLQ POP7 POU2F1 PPIH PRC1 PRIM1 PRIM2 PRR11 PSRC1 PTTG1 RACGAP1 RAD18 RAD21 RAD54L RANGAP1 RECQL4 REEP4 RIF1 RNASEH2A RNF26 RPA2 RTKN2 SACK1D SASS6 SCLT1 SHCBP1 SKA1 SKP2 SLC25A40 SMC2 SMC4 SMCHD1 SP4 SPAG5 SPC25 STIL SUZ12 TACC3 TCERG1 TIMELESS TK1 TOP2A TPX2 UACA UBE2S UNG USP1 WEE1 WRAP53 ZNF367

Column: cdd2017172a.nxml--Gene_name
Genes (26): ACD BLM BRCA1 BRCA2 DEK FANCA FANCB FANCC FANCD2 FANCE FANCF FANCG FANCI FANCL FANCM FEN1 GAR1 PALB2 RAD51 RAD51C RECQL4 RIF1 RPA2 RTEL1 TRAIP UBE2T

Column: cdd2017172a.nxml--Fanconi
Genes (19): BRCA1 BRCA2 BRIP1 ERCC4 FANCA FANCB FANCC FANCD2 FANCE FANCF FANCG FANCI FANCL FANCM PALB2 RAD51 RAD51C SLX4 UBE2T
